Gene lists read by software from the paper's tables and supplementary files (Rummagene). Names were converted to human gene symbols, whatever the organism studied; row order is not kept.

Genes (6): ACADL ATF3 CPZ DSC1 EGR1 HSPB6
Column: pone.0062704.pdf-2-Gene

Paper: PMC3640091
